Paper: PMC3773907
Gene lists read by software from the paper's tables and supplementary files (Rummagene). Names were converted to human gene symbols, whatever the organism studied; row order is not kept.

Column: v1.xml-Table_1-Locus
Genes (9): CTLA4 COL11A2 CD226 IL2RA ITGB2 IL10 PTPN22 PRTN3 SERPINA1
